Source: Rummagene, which extracts columns of genes from supplementary tables. Genes are given as human symbols even where the study used another organism, and not in the table's order.

Genes (9): ARID5B, BMI1, CDKN2A, CEBPE, ELK3, GATA3, IKZF1, LHPP, PIP4K2A
Column: 41375_2019_514_MOESM3_ESM.xlsx-Sheet1-Unnamed_3
Caption: at recently identified loci at 17q12/IKZF3, 8q24, LHPP, and ELK3 [5, 11] (Supplementary Table **S1**)  Table S1

Paper: PMC6858994
